Source: Rummagene, which extracts columns of genes from supplementary tables. Genes are given as human symbols even where the study used another organism, and not in the table's order.

Genes (33): ADAM19, ANPEP, CAVIN2, CITED2, CPA4, CYP1B1, DNER, DOCK4, EGR1, EPHB2, G0S2, HIC1, ID1, ITGB8, LAMB3, LAMC2, MMP1, MMP2, NQO1, NRP2, NT5E, PEG10, PLAU, PLAUR, PLEK2, PMEPA1, PTGIS, SEMA3C, SEMA7A, SERPINE1, TFPI2, TGFBI, TNC
Column: main.nxml--Expression_in
Caption: that this pattern was maintained when the panel of 34 common genes was analysed (**Table 2B**)  Top 10 upstream regulators (Activation z-score >2 and p-value <0.05)Upstream regulatorTGFB1TNFERBB2CgEDN1EGFHNF1BIL1BJUNSP1

Genes (6): EDN1, ERBB2, F2, HNF1B, TGFB1, TNF
Column: main.nxml--SKOV3_data_set_129_genes

Genes (8): CTNNB1, EDN1, ERBB2, FGF2, HGF, HNF1B, RALGDS, TNF
Column: main.nxml--Unnamed_3

Genes (9): EDN1, EGF, ERBB2, HNF1B, IL1B, JUN, SP1, TGFB1, TNF
Column: main.nxml--Unnamed_6

Paper: PMC8488306
